Paper: PMC9127300
Gene lists read by software from the paper's tables and supplementary files (Rummagene). Names were converted to human gene symbols, whatever the organism studied; row order is not kept.

Column: fphar-13-880834.nxml--Gene_name
Caption: HMVEC and K56**2**  Drug specific cytoprotective gene induction in K562 cellsHemoglobin subunit gamma 1MAFGGCLCHMOX1Sequestosome 1Aldo-keto reductase family 1 member C2AKR1C3EPHX1FTH1FTLGCLMG6PDGSRNQO1TXNRD1
Genes (12): AKR1C3 EPHX1 FTH1 FTL G6PD GCLC GCLM GSR HMOX1 MAFG NQO1 TXNRD1
